Gene lists read by software from the paper's tables and supplementary files (Rummagene). Names were converted to human gene symbols, whatever the organism studied; row order is not kept.

Genes (24): ABTB1 CABP2 CGN DBP FLNB FLT3 GAB2 GSN GTF2IRD1 KRTAP11-1 LEPR LRP8 MAP4 MTRR NRF1 PSMD5 PTTG1IP RAI1 REPIN1 SLC35E2B TNN ZFP37 ZNF443 ZNF544
Column: 1753-6561-8-S1-S2.pdf-5-Gene

Genes (288): AAGAB ABTB1 ACADVL ACTA1 ACTB ADGRE3 ADGRL1 AHCYL1 AKR1B1 AMY1A ANKFY1 AP1S1 AP3S2 APTX ARF4 ARHGEF3 ARNT ATP5F1D B3GAT1 B4GALT4 BAIAP2 BBS4 BIRC3 BLMH BTD C1QA C1QBP C9orf72 CABP2 CAP1 CAPN12 CAPN2 CAPS CASP5 CCL24 CD1C CD1D CDA CDC14A CDC23 CDC34 CDC42EP4 CGN CHCHD2 CHRNE CITED4 CNOT4 COL5A3 COPE CXCR6 CYP1A2 DCPS DCTN3 DGKE DHX8 DLEU7 DLX4 DNASE1L3 DTX2 DUSP1 EGFL7 EIF4G3 ELK4 ELOA EMP3 EPHA2 EPS8L1 ERMP1 EVA1C F2RL3 FADD FBL FBLN2 FCER1A FGF18 FGR FLNB FLT3 FOSB FOSL1 FPR1 FYB1 GAB2 GALNT2 GATD3 GBA1 GBP4 GCHFR GDAP2 GDF9 GLUL GNB1 GOSR2 GPR160 GSN GTF2IRD1 HACD2 HIF3A HOXA10 IFITM1 IFITM3 IFNA8 IGFBP4 ING1 IRF2BP2 KCND3 KCNH4 KCNJ2 KCNN2 KCTD12 KEL KLF4 KPNA2 KPNB1 KRT10 KRT15 KRT23 LCP1 LCP2 LEPR LMNA LNPEP LRCH4 LRIG2 LRP3 LRP8 MACROH2A1 MAP2K1 MAP3K6 MAP4 MED8 MEF2C MIB1 MKRN1 MLH1 MLLT1 MORF4L1 MRPL17 MRPL27 MRPS11 MTIF3 MTR MTRR MUC13 NCBP1 NDUFB7 NDUFS3 NDUFS5 NEXN NME2 NMNAT3 NRF1 NSD1 OPN3 P2RX5 P2RY2 PAK2 PALM2AKAP2 PANK4 PANX1 PAX7 PC PDCD6IP PEMT PHLDA2 PHTF2 PKLR POLR2A POLR2I POLR2L PPIB PPP1R15B PPP1R8 PPP2R3A PRDX1 PRDX5 PROK2 PRPF4 PSAT1 PSG7 PSMB3 PSMB7 PSMC3 PSMD13 PSMD5 PTPA PTPN9 PTTG1IP RABEP1 RAC1 RAD18 RAD23B RAI1 RAPGEFL1 RCN3 RELB REPIN1 RGL1 RGS5 RHOD RNF121 RPL19 RPL26 RPL28 RPS11 RPS14 RPS15 RUNX1 RYBP S100A12 S100A6 S100A9 SAT2 SBDS SCAP SCN4B SCNM1 SCT SELENON SEMA3F SENP5 SERP1 SERPINF1 SERPINH1 SFXN1 SIGLEC7 SIX5 SLC25A51 SLC30A1 SLC35E2B SLC67A1 SMARCD2 SNAPC3 SNRPA SP6 SPRED1 SPTBN4 STK10 STK17A STMN1 SUMF1 SURF2 SYT11 TAF6L TCIRG1 TFDP1 TFDP2 THRA TLE3 TMEM79 TMOD3 TMPRSS4 TNFAIP8 TNN TOR3A TPM3 TPR TPRN TRIM29 TUSC2 TXNIP USH1G VASP VMP1 VPS8 WARS2 YKT6 ZBTB38 ZFP37 ZMPSTE24 ZNF132 ZNF17 ZNF177 ZNF180 ZNF189 ZNF211 ZNF226 ZNF350 ZNF443 ZNF544 ZNF562 ZNF565 ZNF574 ZNF575 ZNF579 ZNF586 ZW10 ZZEF1
Column: 1753-6561-8-S1-S2-S1.doc-0-Gene
Caption: was primarily a multiplicative function of the PolyPhen-2 score (PP2S, ranging from 0 to **1**)  Additional file 1All simulated functional loci, ordered by chromosome and position  Click here for file

Paper: PMC4145406
